Gene lists read by software from the paper's tables and supplementary files (Rummagene). Names were converted to human gene symbols, whatever the organism studied; row order is not kept.

Genes (12): BABAM1 ESR1 FTO INHBB LGR6 LSP1 MDM4 PEX14 PTHLH TCF7L2 TERT ZNF365
Column: ncomms11375.nxml--Nearest_gene
Caption: rs4980383 from 11p15.5 LSP1 were found to have genome-wide significant associations with ER-negative disease (**Table 1**)  Common genetic variants from known breast cancer susceptibility loci displaying most significant genome-wide associations with ER-negative breast cancer riskPEX14LGR6MDM42p24.1INHBBTERTESR1ZNF365TCF7L2LSP1PTHLHTO × 3FTOMERIT40ADHB8

Paper: PMC4853421
